Paper: PMC10663909
Source: Rummagene, which extracts columns of genes from supplementary tables. Genes are given as human symbols even where the study used another organism, and not in the table's order.

Column: main.nxml--Formulations
Caption: this test, we designed a simple device, the schematic of which is presented in **Table 3**  Parameters of the prepared cabergoline vaginal suppository formulationsF1F2F3F4F5F6F7F8F9F10F11
Genes (9): F11 F10 F3 F9 ATP5PF F8 F2 F7 F5
